Paper: PMC11332383 (part 2 of 2)
Gene lists read by software from the paper's tables and supplementary files (Rummagene). Names were converted to human gene symbols, whatever the organism studied; row order is not kept.

Column: hep-80-536-s013.xlsx-reference_matrix_of_subclusters-Unnamed_0
Genes (1188): AMN SGCE PLIN3 HPR ISOC1 TIPARP TUBB6 SLC25A4 ATIC DST PLK2 MNDA GPR4 PTRHD1 FXYD2 PDLIM5 MIMS2 SERPINA5 DGKH KLRF1 RASSF4 SIK1 ATF6 ST6GAL1 TM4SF18 NREP ATP6V0E2 STEAP1 TENT5C TKFC FN3KRP TNFAIP1 GNAI1 HAL UGCG CLDN3 IPO11 FRMD4B CHST13 CPNE2 PREX1 GDF15 MRPS17 FZD4 MRPL58 ROCK2 IL2RB MERTK TSKU COL15A1 DUSP6 AAMDC SLC7A7 SWI5 ANK3 LECT2 GASK1B CLDN7 TCAF1 HPF1 CMTM8 ABCA8 FSCN1 ZEB1 CCL2 GPR137B F13A1 JAML BMPR2 ABHD2 COX7B2 GPIHBP1 ARL15 PTRH2 FBLN5 OTOA CMTM7 PLP1 PRC1 SPR PTGDS DCK CLSTN1 H2AC6 HIBADH FGFR2 PTPRG UTRN CTDNEP1 SPART TLCD4 SLC38A1 SDC3 MMP19 CMIP RBFOX2 CD209 CEP68 EVA1C DMD BLVRA UBE2S UGT2B7 RPP25L PPP1R14B LOXL2 PDXK EVA1A VCAM1 ADH6 TBX2 DDAH1 RUVBL1 HADH OLR1 DNASE2 AP1M2 THAP2 PIK3IP1 CDC42BPA SELL RHOQ VCAN INHBB SLC2A4RG TMEM38B RNF152 SHC1 CD320 GNAQ CDC42EP3 GNB4 THSD7A CNN2 SYNE1 SLC7A5 SLC18A2 TUBG1 ANKRD37 LAMC1 PYGL GIMAP1 TEAD2 PAMR1 PIK3C2A PROCR ABHD12 MAP2K3 CYP2C8 BTNL9 CTSK FLNB NR0B2 RAMP3 LBH REEP3 AKT3 CCR6 BTD C8A XCL2 ADAMTS9 NEK6 ANGPTL6 ECE1 GNL3 MRPS23 TFR2 NDUFAF6 ADAMTS13 LIMCH1 GTSF1 BANK1 LRG1 MARCO YTHDF3 TNIP2 PON3 NEURL1B PCNA MMP7 OLFML2B GJC1 MFAP4 SLC11A1 SLC1A3 IFITM10 KCNMA1 TK1 SOX17 COQ8A RCN3 TRIB1 DHCR7 SLC25A37 NFKBID TPSAB1 AIF1L SIL1 NUF2 RERG NCR3 HSF1 DSP NET1 CNRIP1 FOXS1 IL3RA TNXB SMC4 MTFR1 ABCA1 CRTC3 ME1 RASAL2 RIN3 CD8B CCL21 SSRP1 OTC ECHDC3 S1PR1 FABP3 MS4A1 DAPK3 LMCD1 SRPX CD1E EBAG9 CCDC88A TPX2 MTSS1 CTSF KRT7 PGD GNG7 CLEC3B MMP2 TRAF4 PHLDB1 PDGFD LRRC8A TMIGD3 CEMIP2 AOAH MS4A2 S100B YES1 SPECC1 GOT2 PDGFRA RPL39L LDLRAD4 CYRIA MKI67 PLPP5 SLC44A2 SEL1L3 DUSP14 MXRA8 IL18 CMSS1 CYP4F11 USP1 HMGCS1 FBP1 CD79B SERINC2 NR1H3 HCK NRP2 ENTPD1 SLC38A3 THBS1 ICOS SPAG4 PTPRM CREB3L2 FGFR1 ITGB3BP FMO3 ITPRIP VIPR1 CLEC14A EMCN TACSTD2 STRADB TREM1 CHRM3 INAFM1 CTTNBP2NL DNAJA4 COASY SLCO3A1 PIR GRB10 OXLD1 TMEM101 SPC25 AGTR1 MGAT4A ASAP1 PILRA RANBP2 FAM241A ACVRL1 SULF2 LPIN2 VNN1 IMMP2L CENPM PIK3R3 HEG1 PLA2G7 RASIP1 ACADSB SERPINF2 CENPN KHK ETNK2 RHOH PLA2G2A NUAK1 NCKAP1L SNRNP25 CSNK1E NPM3 ZBP1 HAVCR2 HPGD TCF7L2 NFKBIE BOP1 CYBRD1 SYNPO2 PTPN12 PTPN7 METRNL GRSF1 ECHDC2 TMEM255B PLN TGM2 C5 EPHX2 EIF4EBP3 LRRC28 PAG1 TBXAS1 TXNRD1 CALCRL HAO1 ERBB3 SCIMP FNDC3B PMEPA1 ANGPT1 HPCAL1 YPEL2 APEH CFI MGLL DLGAP4 SYNPO HLF HSD17B4 RIPOR3 MAPK3 ARL4D DUSP5 FAM180A TXNDC11 DBH PRAF2 PIPOX ADGRG1 PGM1 ZCCHC9 GPR171 HEBP1 PAGE2 G6PD CENPW KIT PCTP CASP1 FAM167B DHRS4L2 MAD2L1 CXCL14 ASPM CLDN10 MXD1 C8B SLC25A1 SLAMF7 ZMAT3 STARD10 SLC39A3 ATP6V1B2 CORO1C NIPSNAP1 PLP2 KLRG1 COMMD5 FCGR2B SYT1 FCRL5 PEG10 IL33R MPRIP TRAT1 ALKBH2 RRS1 CLIC3 ADAMTSL2 PLPP2 LRP1 SH2D2A KDR LILRA4 AFMID IFT57 OCEL1 LAT PECR MASP1 OLFML2A SLC66A2 ASPSCR1 HOPX TYMS PIP4K2A SWAP70 TSPAN14 HTRA1 SH3PXD2A TOP1MT TLE1 AGMAT RAB27A ANGPTL2 DNAJC9 VMO1 ACOT13 PLTP FPR1 LIMS2 RGS13 ANXA13 TCN2 SCML1 CDK1 TP53INP1 NLRP3 ALDH3A1 NABP1 VWA5A GLRX2 FKBP9 NEDD9 MMD AQP1 PSAT1 RGS14 HSDL2 COL5A1 TCF7L1 TBXA2R SMC1A PLOD2 PLEC TIE1 ARL3 WWTR1 SPATS2 MAST4 LTBP1 CCL16 CD3G TIMD4 KLF13 CTLA4 OSBPL1A PTGER4 DEDD2 GPS1 STAB1 EXOSC4 MAN1A1 PON1 N4BP2L1 MALL SLC15A4 ASL AKNA GLA HAAO ALDH4A1 CD5L KRT19 HHIP ARRDC2 ZWINT EFHD2 GALE GRB2 GFOD1 RAP2B RIPK2 KYNU GFOD2 DPM2 AADAC RAB7B TIMM8A IGFBP6 PCLAF NT5C3B GOT1 AVPI1 LAMA4 CDKN2A FADS2 TENT5A MT1F CPEB4 S100A9 INTS6 GFER RRM2 PEX19 TIGIT HPGDS BDH1 LCK MSRB3 SLC25A18 BBOX1 STK17A LUZP1 NFKB1 UGT2B15 CD40 GMNN LYVE1 TMEM9 EFNB1 CA2 IRF4 RAD51C TRAP1 ADAM15 SHTN1 UPB1 SPTAN1 SMC2 TMEM184B ECI1 PAICS F8 ARHGEF7 CLEC9A NR2F1 LRRC32 FNBP1L RNF19A SIGLEC1 LYRM4 CRP ATAD2 TNFRSF1B TOM1L1 THBS2 HMBOX1 MYH11 KLHDC8B HBEGF MLXIPL EREG CYP2C9 MTTP CTBP2 NFIC CDH19 ARHGEF17 ACOX1 CD38 CDH5 GARRE1 MT1A IRS2 TPST2 HGF PFN2 FCGR1A CLDN4 PRG4 TGIF1 ACADS IGSF8 EVA1B HDAC7 HSD11B1 TMEM161A BCHE IRF7 IL1R2 NRN1 DENND10 EPB41L1 PIK3AP1 COL14A1 RGN CDV3 SAV1 DOCK9 LTBP4 PTPRN2 GPM6B CDC42EP4 PIGR KLHL23 FLT3 DCPS ACKR1 MSRB1 UPF2 CDH13 POSTN ENTPD5 ALDH3A2 SH2D1A LTA4H CCRL2 LTBR NOPCHAP1 PINK1 HNF4A LY9 WAS SMCO4 TPD52L1 CYP4A11 ITPRID2 ANGPTL4 GNMT ZC3H12A ACY1 THBS4 GCLM MCM7 FLT1 COLEC10 CXCL6 IDO1 CD200 ZNF580 SEL1L HEY1 TJP1 MECOM CXXC5 MTUS1 PPARG H1-10 CD72 REPIN1 SORBS2 SLC1A5 FERMT3 NME2 SLC25A10 MED13L BIRC5 AGMO TPSB2 LYN SKAP1 ADK MPDZ BKGD IGFBP2 SH2B3 KCNN3 AURKB PDE4DIP ROBO4 PHF14 CENPF ANTKMT SLC38A6 NR1I3 SERPINA7 MRTO4 HEBP2 OGFRL1 AGR2 TMCC3 RENBP ERGIC2 TREM2 CCR7 HYI UBE2T NCKAP1 ACSM2A AGPAT2 PLCB1 CLSPN EMB CYP4F3 CD96 APOBEC3C VGLL4 PXDN GNPNAT1 RAPGEF5 HECW2 CCDC68 APOA5 MPP1 UBE2C SKA2 TTC39C WARS1 AQP9 TTLL4 GGCX SH3YL1 BICC1 ERAL1 ID1 TP53I11 IGF2 SORBS3 CNN1 DOCK6 KLHL5 PCGF2 SPSB1 BAG2 ADH4 ITGAX ANKRD11 IFNAR2 CES2 MLEC EPHA4 MTRF1L PIM3 TTYH3 ITGA7 LACTB DDX49 MMRN2 ITGA5 SEMA3G TCEAL1 FCN1 ESPN CFP AOX1 ACADM BATF3 RHEX SQLE DHRS1 AKIRIN2 GTSE1 MAGEA3 ADD1 C7 DSE GIMAP6 ADGRL4 TXNDC15 BHMT ALDH1L1 PRELP ERN1 AOPEP C17orf58 CRELD2 EGLN1 HDHD3 VMA12 TCEA2 CTNND1 MYO6 CCR1 MTX1 PPP1R18 RAB34 DAAM1 MMRN1 SMIM19 C1QTNF1 IL13RA1 RNF125 ACOX2 CLEC4A SMUG1 TMEM88 MPZ FGR CLDN1 HIP1 CXCL10 CENPK SMYD2 GPR65 RAB40B PSMG4 LGI4 PLXND1 CDH6 CTAG2 SERPINA10 RIN2 SERPINA4 KANK1 MRPL45 NR1H4 TMOD3 NCF1 SULT1A1 IL17RB SRM CDC42EP1 TACO1 SMARCD3 WDFY4 PBX1 DTYMK SAA4 PTPN1 LACTB2 LEPR FBLIM1 PPM1K ARHGAP1 SPP2 SELENON P4HA1 TNFRSF18 PLPP3 CYP2A7 NCOA3 CD300A CFHR3 FAM107A SLC38A4 KCTD3 PPP1R12B MRPL17 NQO1 USP36 TOP2A PHACTR2 CCNB2 MST1 ALDOC SYTL2 BCL2L1 MAOA RPGR AIMP2 CRYL1 FAHD2A HSPA4 RUBCN ITLN1 ALAS1 MRPL15 CREBL2 SCN7A C1orf21 PTPRB FRY WLS RAC3 TSPAN18 CXADR S100A8 TNFRSF10D AKR7A3 GZMM SLC33A2 LRAT PAM CCDC80 NTF3 SLC25A13 TP53I13 LAMB1 TRIOBP RCAN2 RSPO3 IGF1 CD160 ZFHX3 POU2AF1 IGFLR1 RAB17 CPA3 CLN8 MAGI1 BIN2 NPDC1 RBMS3 RND3 ACOT2 TUSC3 HSBP1L1 ADCY4 SYBU BOD1 IFRD2 MCUR1 CCBE1 TMUB1 EFNB2 RTL8A EIF4EBP1 LIFR NAAA TRIB3 SPOCK2 HSD17B13 GCA PTPN14 RBM47 ANP32E BPHL RAPGEF2 ELK3 ASF1B TFRC RUNX1T1 WASL TNFRSF13C LMOD1 TAMALIN CXCR3 PARVG ABI3 KLF7 ETV3 FKBP7 CD34 CD1C MID1IP1 GSTA4 LGALS8 SLC16A3 SCARB1 TMTC1 GNA15 FCN3 ALDH6A1 ADGRL2 CD8A CTSO PRPSAP1 TNFSF12 IFI35 PXDC1 CHSY1 CTHRC1 ANGPTL8 SNX9 DNMT1 FRMD4A DNAJC4 RPA2 BEX2 EMILIN1 STXBP2 NGFR NOTCH1 PTN ARSL NOP58 FMNL1 SSTR2 SLC25A33 RIOX2 FGGY FUCA1 ACP5 ARL5B SAE1 ARHGEF12 EVI2A B3GNT7 SNAI1 PDZK1IP1 QSOX1 DAPP1 EFEMP1 PRMT9 MRPL10 SERPINE2 TCEAL3 LILRB2 PDK2 SPIB ABL2 NOSTRIN B3GNT2 LAMB2 APOBEC3G SOCS2 ECM1 DLL4 SLC27A2 CTNNAL1 PCK2 SLBP TM7SF2 SOX18 ENAH ANGPT2 LDB2 ADH1C CPS1 HDC MAOB SHMT1 LAIR2 NAT8 TFF2 HPN LRRC25 CLEC2D PLEKHG1 RELN DAP P2RY13 LYST JAG1 SGCB NUDT1 PLEKHO1 CDHR5 STEAP4 PLD4 ADGRA2 SNTB2 F5 CMTM3 SLC20A1 CHI3L1 ATN1 ATP2B4 NSMCE2 ADAMTS2 BMP1 NOP16 ETV5 SLC37A4 RGS3 PHGDH HACL1 CX3CL1 LSR SIAH2 OGFOD3 IFI44L CLEC10A ABHD17A LURAP1L SLC31A2 PRKACB CLIC2 BCL11A HSPA2 GSTM4 ITGA6 TSPAN7 PTPRK ABCG2 JAM2 TMPO PRODH2 RABEPK GPM6A RHBDF2 DCTPP1 PARVB ATP6V1C1 SOX7 LDLR CXCL1 GNG2 ZFTRAF1 ERG FH TRIP6 HEYL PELI1 PELO C8orf82 COL5A2 NES PTGIR CLMN FRMD3 TMEM100 C14orf180 MYO1C GADD45G RUBCNL SASH1 MYCT1 TES HOXB2 SMC3 MSX1 TNFAIP8 LMO2 BCL2L11 VAT1 RBP5 CRYZ KIF20B ARHGAP18 RHBDD2 RAB8B AIFM1 HMGB3 ANGPTL1 EXOSC5 PTH1R CTSG CAMK2N1 PCCB CHCHD6 RFTN1 NUSAP1 TRPV2 RERGL CDH2 RAB30 FTCD C3AR1 GJA1 MZT1 STAT4 CETP PNP TNS2 PODXL TNRC6C AP2A2 TLR2 HAND2 TCAIM ARHGEF1 PCDH17 RNASE4 ZFYVE21 RASD1 TNFRSF11B TNS1 VEGFA ACTG2 BLOC1S6 CCND2 SIGMAR1 PPIF INMT MAGEC2 PDZK1 PAK1 DAPK1 VWF RHOBTB3 PROX1 CDKN3 WWP1 CYYR1 GPR157 ASPDH CFAP36 ECE2 NRXN1

Column: hep-80-536-s015.xlsx-metaprogram_hubgenes-metaprogram1
Genes (81): DUSP1 MTMR4 MFSD2B ABCA5 PNN HES1 RHOB ZFAND5 IFRD1 ITPR3 N4BP2L2 NFKBIZ GOLGA4 AKAP9 SERINC5 LRFN5 IER5 MLXIPL DST TTBK2 CFD KLF6 HSPB1 SPINDOC PCK1 ERRFI1 ATF3 AGBL2 CYP4F3 HSP90AA1 JUN HNRNPL KCNH5 EGR1 TNRC6A SCAF4 SLC20A1 AFM BAG3 TSHZ2 ZBTB8B CXCL2 SON HSPA1A MDM4 NKTR RAPGEF3 SETD5 HNRNPH1 MDM2 TENT5A SERPINH1 IER2 LUC7L3 ZKSCAN1 SNRNP70 DCHS1 ERBB3 UPF2 NSUN6 CYP3A5 SORBS2 CELF1 HSPA1B RREB1 COL18A1 RRBP1 ZNF281 POGZ GPAM PDK4 CCNL1 RND1 ZFP36L1 HSPH1 LDLR UBN2 RAD9A CAPN12 HIPK2 LONP2

Column: hep-80-536-s015.xlsx-metaprogram_hubgenes-metaprogram2
Genes (100): PLG SERPINA6 GJB1 AHSG GALK1 VTN CES1 KNG1 SERPING1 PRAP1 HP FGA ITIH2 ALDOB GPC3 SULT2A1 APOE TDO2 FETUB FGB TMEM176A F10 HMGCS2 KHK CFHR1 HPX ASGR2 TMBIM6 CFHR2 SERPIND1 APOH TMEM176B AADAC C2 SLC2A2 PCK2 CPB2 CYB5A HAO1 APOC2 ALDH2 ANG TM4SF5 CLU TTR SERPINA4 F2 CYP2D6 APOA1 SERPINA1 SAA4 REEP6 C8B AGT RGN APOM ORM2 ADH1A APOC1 APCS HPR ORM1 SDC2 UGT2B4 AGXT EPHX1 SERPINF1 TF HSD17B6 CFB PON3 GATM MASP2 PHYH AIG1 ARG1 C4BPA PEBP1 TMT1B GSTA1 UGT2B7 ALB ASPDH SERPINC1 MSMO1 FGL1 SERPINA5 SELENOP APOC3 AMBP SERPINA11 C8G GC RBP4 PON1 FGG AZGP1 TST C4BPB RARRES2

Column: hep-80-536-s015.xlsx-metaprogram_hubgenes-metaprogram3
Genes (99): CDK1 ARL6IP1 PRC1 RAN TK1 H2AZ1 UBE2T CKS2 CDCA3 OIP5 JPT1 H2AZ2 NDC80 RAD51AP1 LSM4 BUB1 PPIA H4C3 MKI67 STMN1 PTTG1 DEK AURKA NUSAP1 MELK TOP2A AURKB DEPDC1 SMC4 CCNB2 CENPN HMGB1 SKA1 HMGB3 KIF2C TRIP13 MXD3 CCNA2 TUBB DLGAP5 MAD2L1 HMGN2 GTSE1 CENPA TTK CENPU FANCI TROAP CKAP2L RPA3 CENPW UBE2C LSM5 CCDC34 BIRC5 SNRPG CENPF TUBA1B PCLAF SNRPD1 PTMA CDKN3 KPNA2 PARPBP HMGB2 CDCA8 KIF23 DTYMK CKAP2 SGO1 RRM2 KIFC1 HMMR SPC25 CALM2 CCNB1 TUBB4B PBK TYMS TXN KIF4A RACGAP1 PLK1 NEK2 TPX2 SKA3 SGO2 CKS1B ZWINT TMEM106C HJURP CDC20 NUF2 NCAPG RANBP1 KNSTRN CENPM RNASEH2A VPS29

Column: hep-80-536-s015.xlsx-metaprogram_hubgenes-metaprogram4
Genes (93): PTPN7 CXCR4 NCOR2 ARHGDIB PMAIP1 SIT1 CST7 IGSF6 SRGN B2M FGL2 TSC22D3 LIMD2 CD74 ITM2A CD53 ALOX5AP CORO1A CYTIP AIF1 CD2 TNFSF13B LDHB BCL11B CD69 S100A4 HACD4 CD52 MPEG1 VIM PARVG GZMA LBH GNG2 CD3D PTPRC GPR183 SH2D1A PRF1 RUNX3 CCL5 CXCR3 CD83 CD7 SASH3 DUSP2 SYTL3 RGS1 RAC2 ANXA1 GPR65 SP140 ITGAX GPSM3 ITGB2 GPR171 EVI2A CCL4 LSP1 SAMSN1 DUSP4 TMSB4X C1QA MS4A6A IL7R RHOH KLRB1 HCST CREM SLA FCER1G LST1 LCK WAS FYB1 CD37 COTL1 NKG7 FPR3 CD48 CELF2 C1QC CYBA DOK2 GMFG LAPTM5 HCLS1 CD3E TYROBP UCP2 WIPF1 C1QB ZNF331

Column: hep-80-536-s015.xlsx-metaprogram_hubgenes-metaprogram5
Genes (91): FTH1 CD24 TMEM45A TRIB3 GFPT2 TMCC1 PLIN2 PKP1 SPAG4 IGFBP3 TMEM123 PKHD1 ZNF883 PDZK1IP1 EGLN3 COXFA4L2 PERP ANKRD1 RHOC LAMB3 APLF VKORC1 FDCSP MAP7D2 HILPDA SERPINB2 NDRG1 SDR16C5 A4GALT RIMS3 MUC1 PRDM7 RBCK1 TNFRSF12A SERINC2 PMEPA1 KRT17 BNIP3 GAPDH ARLN GUK1 KRT18 LDB2 FAM162A FOLR3 EGLN1 SEC61G TVP23A FSTL3 TPM1 TMEM158 SERPINB3 MMP7 PTTG1IP CA9 CFDP1 SERPINE1 SPEF1 SHC4 PDPN DNER EGR4 ADCY8 ENO1 ROR1 FHOD3 CFAP52 KRT8 S100A14 PLOD2 ERO1A KIF5A S100A16 C5orf46 CDK5R2 NEURL3 KCNJ12 GIMAP8 S100A2 PGK1 CHST1 KRT7 LDHA DCLK1 SERPINB4 WDR45B S100A10 TMPRSS4 INSIG2 COXFA4L3 MUC16

Column: hep-80-536-s016.xlsx-Class_1-Regulons; hep-80-536-s016.xlsx-Class_2-Regulons; hep-80-536-s016.xlsx-Class_3-Regulons; hep-80-536-s016.xlsx-Class_4-Regulons; hep-80-536-s016.xlsx-Class_5-Regulons
Genes (989): ZKSCAN8 ZNF496 ZNF57 ZNF688 TFAP2E KMT2C ZNF513 HIC1 ZBTB41 ZNF107 ZNF208 PPARG E2F2 PIAS4 NFRKB ZNF91 ELF2 TFDP1 XPA PURB SALL2 TEF HIVEP3 DLX4 NFAT5 CAMTA2 CSRNP3 ZKSCAN5 TP53 TOX2 TBX4 TFDP2 HOXB2 AFF2 MXD3 NR1H3 CREBL2 NR3C1 CC2D1A MYBL2 ZNF677 FOXN4 HOXB3 POU5F1B CREB3 GARS1 MNX1 ZBED6 ZNF84 MXI1 PBX3 GLIS3 SMAD3 CDC5L ZNF580 RARG ARNT2 PRKRA CPEB1 CEBPA RXRG ZBTB3 GATD3 SIX5 TFDP3 ZNF24 SPI1 ZNF71 DMBX1 USF3 NCOR2 SMARCA1 ZNF488 RFX8 SRRM5 ZNF622 ZNF81 ZNF727 NR0B2 ZFP69B SMARCC2 ZNF717 TCF3 ZNF696 ZMIZ2 CUX2 PRDM4 GCFC2 ZNF511 AKR1B1 SETDB2 ZNF672 MBD4 AHR ZNF623 SIX4 STAT2 SATB1 ZBTB1 ZNF74 HSFY2 LYAR HNF1A HOXB4 HES7 ZNF787 ZNF90 ZNF296 HSF4 PIAS3 TCF7L2 TMF1 SP2 ZBTB34 BATF3 KLF7 RORC ZBTB38 UBTF BCL11B ZNF574 ONECUT1 MEOX1 HNF1B ZNF865 ZGLP1 ETV4 GLIS2 DEAF1 LRRFIP2 MYSM1 CARF ARID1A ZNF143 PPARA STAT3 ZNF385A ZNF648 ZHX1 TSHZ3 SP6 KRABD5 REPIN1 ZIM2 TGIF2 MAEL MTA2 ETV1 TRERF1 SMARCC1 RUNX3 MELTF TBX6 TERF1 TFAP2C ZNF775 KLF3 POU1F1 NHLH2 HMGB3 EOMES ZNF609 ZNF48 MIXL1 ZNF691 HSF1 AIRE TFEC REST TBX1 NKRF HMG20B RREB1 LCORL DMRTA1 ZNF764 ZNF628 TSC22D4 DUXA ZNF205 NFE2L1 AHRR HBP1 ZNF23 FOXA2 HES4 ZNF486 MSX1 IRF4 EN1 ZFP42 TULP1 TEAD1 PROX2 SOX4 RFX3 LHX8 ZNF311 LMX1A MIDEAS NFIA EBF3 SP8 ERG MKX RCOR1 OSR2 ZNF662 GABPA ARID3C ZNF484 ZBTB47 ALX3 DMRTB1 CREB3L3 ZNF174 ELF1 ZNF705A FOXS1 NFATC1 SP140 ALX1 HSF2 CIZ1 ZNF518B DNAJC2 CENPS ZBTB7A CDIP1 ZNF658 AHCTF1 ZNF395 PHOX2A NR2E3 TSC22D1 ZNF557 ZNF883 ZNF700 FAM170A NR2F6 ELK3 SNAI2 BHLHE40 GZF1 SMAD7 FOSL2 IRF1 ZFP92 E2F6 ZNF236 PHB1 TBX3 ELK1 THAP10 ZBTB7B ETV2 HINFP MSC BCL6B ZNF3 ZNF740 ZEB2 ZFY ZNF512B ZNF684 ZNF189 ZNF497 ELK4 ZNF410 RFX4 JUNB ZNF503 ZNF8 ZNF766 ZNF165 CEBPE PRDM12 ZNF76 ATF5 HMGB2 ZNF599 LRRFIP1 KHSRP ZSCAN10 ZNF175 ZNF337 PATZ1 NFIX THAP8 LTF TERF2 CAPN15 PRRX1 MECOM FOXE1 CEBPB IKZF4 THAP5 ZBTB10 TSC22D3 ISX ONECUT2 GATA5 ZNF248 THAP3 TSHZ1 ZNF646 E2F1 FOXJ1 GRHL2 ZNF335 THAP4 GLI2 SETDB1 THAP2 YY2 TFAP4 FOXD4L6 NSD2 YY1 HEY1 ZNF575 TULP2 TCF15 CENPT RFX1 GTF2I RFX5 GATA6 ZSCAN21 RHOXF2B MLLT10 ZNF536 ZNF579 RELB NKX3-1 CEBPG PRDM11 ZNF93 GABPB1 TRPS1 TAL1 ZNF689 MAF1 E2F8 LYL1 RELA NFYC DACH2 ZNF687 ZNF367 HMGA1 ZNF618 TCFL5 ZNF117 ARID4B SFPQ ZNF507 ZNF680 IRF3 MLXIPL RFX6 FOXR2 NR2C1 ZNF490 CARHSP1 ZBTB46 NANOG TADA2A THAP11 ZNF75D ZNF154 ZNF789 ZNF22 STAT6 CLOCK LITAF ZNF770 POU3F2 ZNF467 FLI1 HIF1A THAP1 NR1H4 DBP ETV6 TFE3 IKZF2 TCF12 VSX1 ELF4 XBP1 ZBED5 ZBTB7C ZBTB22 NR1I2 FOXL2 NKX1-2 ZNF438 SP3 HOXA4 CREM PLAGL2 BAZ2B STAT5B GMEB1 ZNF596 ZNF148 VAX2 KLF16 EN2 CREB5 BBX RHOXF2 MESP2 FOXJ3 GLI4 STAT5A PEG3 ZNF668 ZFP62 SIX2 MLX ZNF564 ZKSCAN2 ARID5B SOX17 ZBTB42 POU6F2 SPIB TBX10 TULP3 FOXM1 ASCL3 NFATC4 IKZF1 HESX1 ZXDA DDIT3 NR2F2 ETS1 ZSCAN2 PLAG1 RCOR2 LEF1 AEBP2 TBX15 ZNF80 ZNF736 PITX1 SNAPC4 PRDM5 ATF7 ZBTB17 WDHD1 VENTX DRGX ZNF783 PHOX2B NPAS1 E4F1 ZNF630 TBX19 ZNF721 RXRB ETV5 ASCL2 EBF4 SPIC GRHL1 WIZ PLSCR1 PRRX2 ATF6 TFAP2A ZNF706 ZBTB45 FOXK2 MESP1 ZNF554 ZNF326 MAFB ZNF800 KLF17 CREBRF ZIC5 NFE2L3 ZBTB37 ATOH7 BHLHE41 ATOH8 ZNF318 ZBTB35 TEAD2 ZNF366 ZNF543 SP110 ZNF146 ATF2 DACH1 FOXK1 TFAM ZNF699 SOX6 BHLHA15 ZNF280C ZNF34 ZNF556 ARID1B INSM1 HES6 NR1I3 ZSCAN32 ZNF831 ZNF771 OLIG2 ZNF142 EBF2 SNAI3 ZNF317 TBX5 HLX NKX2-8 BCLAF1 ZNF827 IRF6 YEATS4 SUB1 ZNF619 RUNX2 NKX2-3 PLAGL1 GRHL3 CEBPZ RBCK1 HES2 NFE2L2 L3MBTL1 FOXE3 MAFF SOX18 SOX10 DMTF1 ZGPAT BARX1 JDP2 POU5F2 ZNF526 USF2 ZNF286A SOX13 ZNF267 SOX9 SOHLH1 ANKRD30A NR1H2 ZFP64 ZNF707 INSL3 MEF2C ZNF697 FOXL1 HMBOX1 FOXN1 ZNF324 ZNF214 ESR1 ZXDB PKNOX1 JAZF1 ZNF394 RNF141 PRDM2 IKZF5 ZNF177 NR3C2 BHLHE22 ZFP1 BAZ2A ZNF445 TCF7L1 ADNP ZSCAN22 HDX ZNF654 TCF19 DAND5 ESR2 ZNF521 ZNF629 FOXP3 LCOR NR6A1 REL ZEB1 YBX2 MAZ PHTF1 MYEF2 USF1 GTF2IRD2 NR2F1 ZNF683 ISL2 ZNF114 TEAD4 DNAJC1 ZNF597 MIS18BP1 CREBZF ZNF280B EBF1 ZNFX1 ARID2 POU2F2 GATA4 ZNF746 CAMTA1 ZBTB6 ZNF431 DMRT2 MITF KIAA1549 TFEB LHX4 UBP1 CSRNP2 SP100 FOXI2 ZFPM2 ZNF777 PRDM16 TEAD3 CREB3L1 HIC2 ZNF835 HOXB5 PKNOX2 FOXF1 ZNF555 BATF2 NFATC3 PBX4 ZBTB44 MIER3 ZBED2 GLIS1 PAXBP1 BORCS8-MEF2B MAFG THAP6 ZNF592 PIAS1 RCOR3 ZSCAN20 NFKB1 ZNF716 ZNF343 TLX1 ZNF396 ONECUT3 HMGXB3 ZBED1 NR1D2 DMRT1 ZNF444 MYRF ZHX3 ZNF653 TET2 IRX5 ZNF384 GATAD2A FOXN2 FOXD2 AFF1 NFKB2 PURA HEY2 ZNF469 NFYA IRF9 NCOR1 MYB MAFK NR2C2 ZFP91 ZNF664 SOX15 LHX9 ZNF223 RORA TP63 ZNF692 IRF7 HOXC4 TERB1 NHLH1 ZNF485 CREB1 ZNF213 TSC22D2 ZNF805 RERE ZNF674 ZNF257 ZNF487 ZNF79 SRF CSDE1 ZNF439 FOXC1 IRX2 TCF25 HMG20A IRX3 ZBTB40 SNAI1 ZNF263 FOXH1 SSRP1 SMARCE1 HOXA13 PRDM6 GTF3A DLX5 EMX1 CCDC106 ZNF709 GMEB2 ZNF18 GCM1 ZNF276 SMAD4 TOX3 ZNF532 TBX21 RBPJ BATF NFE2 SLC2A4RG ZNF212 ETV7 PDHX CCDC88A ZBTB4 CSDC2 SIM2 SON TFB1M CEBPD ZSCAN29 SMAD2 ZNF282 ZNF837 RAG1 POU5F1 ESRRG BCL11A FOXA3 ZNF358 PBRM1 ZMIZ1 CYP27B1 ZNF423 ZBED4 SCX BMAL2 GON4L ZSCAN16 NFIC LIN28B ZNF195 HMGA2 ZNF768 HMGB1 ZNF25 MYC ID4 SP140L NCOA1 CENPA ZNF2 ATF6B DLX3 ZBTB12 LBX2 SREBF2 POU4F3 ZNF133 RHOXF1 ATF4 TCF23 AFF4 DLX1 TBX2 ELF3 GLMP THAP7 ZNF625 MZF1 MECP2 CREB3L4 HOXD8 ZNF639 MYCL ZNF860 ZNF215 ATF1 DPEP2 ZNF207 HOXA3 CBFB FOXD4L3 GATA1 ZNF512 PARP12 FIZ1 GTF2IRD2B HAND2 VEZF1 ZBTB14 CTCF IKZF3 TADA2B ZNF585A BLZF1 ID2 POU2F3 SATB2 GPBP1 ZNF500 ZBTB20 ZNF669 SIM1 RBAK RXRA SREBF1 SMAD5 FOXO3 YBX1 MIER1 KLF15 TBX20 NFX1 TUB OSR1 TAX1BP1 HOPX E2F5 ZNF414 PLEK ZNF594 ST18 MNT TCF21 ZSCAN9 ZBTB18 ARID3A E2F4 BARX2 FEZF1 PMS1 ZNF283 FOXO4 ZBTB5 TCF24 ATMIN ZHX2 ZNF563 IRF2 ZNF519 PROX1 NR4A1 EHF MXD4 STAT1 FOXC2 ZNF676 NKX3-2 ZBTB43 RFXANK TOX4 THRB GLI3 DMRTC1B EGR2 ZNF524 ZNF362 KLF10 ZNF169 SIX3 NFATC2 MYT1 GLI1 E2F7 ZNF385B MEIS3 ZNF407 EPAS1 ZNF121 TCF7 PRDM9 PREB ZIC4 YBX3 HEYL OVOL2 STAT4 ZNF440 ZNF281 ZNF644 MEOX2 SALL1 HOXB6 MTA1 MTA3 DPEP1 ZNF541 HNF4G HMGXB4 CIC NFYB SHOX2 ADRA2A ZNF232 KLF12 KLF9 ARNT AKNA HIVEP1 HOXD1 ZNF273 ZBTB11 PRDM1 PITX2 PAX2 MAX PAX6 TBR1 CNBP SALL4 SPDEF ZBTB48 NRL ZNF239 PAX8 THYN1 RUNX1 TGIF2LX ZNF875 MEF2A EGR3 BNC2 ZNF711 ZBTB26 OLIG1 NME2 ZNF853 FOXN3 ZNF277 ESRRA ZNF749 NFIB KLF5 ARGFX KLF8 ZNF652 ESRRB CCDC169-SOHLH2 OVOL1 ZNF70 HOXD9 TCF4 ETV3 ETV3L ID3 ZNF425 SMARCAL1 HSFX1 ZNF878 ZBTB33 ETS2 ZNF354B GPBP1L1 SOX12 PBX2 HOXC5 HOMEZ

Column: hep-80-536-s018.xlsx-Bootstrapping_univariate_Cox-Bootstrapping_univariate_Cox_regression
Genes (103): SELL SLC11A1 STXBP2 CDH6 CLN8 GPR65 SEC23A DUSP5 SYTL2 B3GNT2 SLBP EREG LURAP1L PLEKHO1 FIBP TUBB6 AGR2 GTSF1 EPB41L1 PPM1K ERGIC2 CLMN IL3RA CTLA4 HEYL FCN1 RFTN1 GNMT SPOCK2 KLHDC8B S100A9 TNFRSF18 S100A8 HSPA2 CXCR3 TFF2 OLR1 RRAGA FPR1 TREM1 IRF4 THBS4 NREP PLP2 ZMAT3 CLIC3 PPP1R12B BCKDK IRF7 TLE1 FBLIM1 FKBP7 CORO1C LILRA4 PPP1R14B PIK3IP1 GMNN RASD1 SLC7A5 KYNU SMARCD3 OLFML2B RUBCN SPIB ZNF580 FGR BCL11A RBBP7 BMP1 SLC15A4 TRIP6 DUSP14 FOXS1 NOP58 ETV3 RERG LDLRAD4 CCND2 PRMT9 FRMD3 GNAI1 KLHL23 PAGE2 RNF152 GADD45G N4BP2L1 MXD1 DCK PLD4 PTGDS SPECC1 TRPV2 DAPK3 PLA2G2A ACTG2 INAFM1 LILRB2 SLC20A1 GJC1 GNA15 SEL1L3 RANBP2 ANGPT1

Column: hep-80-536-s018.xlsx-RSF_model-Unnamed_0
Genes (8): NOP58 FIBP ERGIC2 SLBP PPP1R14B CORO1C S100A9 SLC20A1
